Source: Rummagene, which extracts columns of genes from supplementary tables. Genes are given as human symbols even where the study used another organism, and not in the table's order.

Genes (15): IGF2 TUBE1 ID2 ID3 SEC31A PGK1 FN1 EHMT1 ID1 ATF7IP TSTD2 POPDC3 CRH NOX4 CTSB
Column: pone.0057674.s001.doc-0-gene_symbol
Caption: PCR was performed using GoTaq-Mix (Promega) and primer pairs given in Table S1 in **File S1**  Supporting Tables. (DOC)  Click here for additional data file

Genes (32): RAPGEF5 CP SGK1 TOB1 CREBL2 VAV1 PGK1 CARTPT SKIL ID4 SMAD7 COL4A4 FN1 ART5 KLHL36 COL4A3 PREX1 PIGK PTDSS1 ATP6AP2 ENPP2 GNPDA1 MMP2 CRH ADORA2A NOX4 ME1 NUP58 PLK2 ACSBG2 SOX4 CCDC3
Column: pone.0057674.s001.doc-1-gene_symbol
Caption: PCR was performed using GoTaq-Mix (Promega) and primer pairs given in Table S1 in **File S1**  Supporting Tables. (DOC)  Click here for additional data file

Genes (15): PMPCB ZNF80 COL12A1 CCDC51 YKT6 DGCR8 GRPEL2 ZBTB33 PSMD10 ART5 DAXX S100A13 GORASP2 LAMP2 CENPN
Column: pone.0057674.s001.doc-2-gene_symbol
Caption: PCR was performed using GoTaq-Mix (Promega) and primer pairs given in Table S1 in **File S1**  Supporting Tables. (DOC)  Click here for additional data file

Genes (12): TNIK CCDC80 SCG2 PODXL TMX1 MBD5 TRMT1L IGF2 INS-IGF2 LMO3 IKZF2 USPL1
Column: pone.0057674.s001.doc-4-gene_symbol
Caption: PCR was performed using GoTaq-Mix (Promega) and primer pairs given in Table S1 in **File S1**  Supporting Tables. (DOC)  Click here for additional data file

Genes (22): SPARC SHISA2 TENM1 MMP16 ANKRD60 ATP6V0D2 TJP3 ID3 GATA4 CCN1 PMPCB CGA SEMA3C CPA4 ADAMTS16 HAS2 SAGE1 CT45A5 GABRA3 ZBTB16 SLC13A4 HORMAD1
Column: pone.0057674.s001.doc-5-gene_symbol
Caption: PCR was performed using GoTaq-Mix (Promega) and primer pairs given in Table S1 in **File S1**  Supporting Tables. (DOC)  Click here for additional data file

Genes (24): PNMA3 ZBTB16 MID1 PTGFR GRIK5 SNX12 STC1 CRH PCBD2 TMT1B SERPINB9 ID2 GPR139 GATA4 ABCF1 ANKS1A ID1 ID3 NFIC ATOSB GDF15 C7 ARRDC4 TNFRSF10D
Column: pone.0057674.s001.doc-6-gene_symbol
Caption: PCR was performed using GoTaq-Mix (Promega) and primer pairs given in Table S1 in **File S1**  Supporting Tables. (DOC)  Click here for additional data file

Genes (14): HENMT1 GSTCD CCDC169-SOHLH2 ATAD2B LYZ LAPTM5 PLEK EVI5 CCDC112 WDR31 SELENOP MYO1D ITGB8 CST2
Column: pone.0057674.s001.doc-7-gene_symbol
Caption: PCR was performed using GoTaq-Mix (Promega) and primer pairs given in Table S1 in **File S1**  Supporting Tables. (DOC)  Click here for additional data file

Genes (20): HHIP IGFBP5 PKHD1L1 RYR3 TRIM25 MELTF DOCK8 EPN3 LRRK1 RELN IL27RA PLXND1 ARAP3 LRP1B FBN3 RPS6KA4 KCNMA1 RYR1 PIP5K1B DSG4
Column: pone.0057674.s001.doc-8-gene_symbol
Caption: PCR was performed using GoTaq-Mix (Promega) and primer pairs given in Table S1 in **File S1**  Supporting Tables. (DOC)  Click here for additional data file

Genes (10): SAMD11 BMPER SHANK2 OBSCN DPP4 CNTN1 EPHA4 A2ML1 LAMA4 KALRN
Column: pone.0057674.s001.doc-9-gene_symbol
Caption: PCR was performed using GoTaq-Mix (Promega) and primer pairs given in Table S1 in **File S1**  Supporting Tables. (DOC)  Click here for additional data file

Genes (10): RNF14 FAM114A2 MMUT PLRG1 SEC31A POT1 CXCL11 EIF4EBP3 GABRA1 SRBD1
Column: pone.0057674.s001.doc-10-gene_symbol
Caption: PCR was performed using GoTaq-Mix (Promega) and primer pairs given in Table S1 in **File S1**  Supporting Tables. (DOC)  Click here for additional data file

Paper: PMC3587649
